Paper: PMC12796746
Source: Rummagene, which extracts columns of genes from supplementary tables. Genes are given as human symbols even where the study used another organism, and not in the table's order.

Column: main.nxml-Table_1-Gene
Genes (77): ARMH1, ARAP1, MYL1, RAD23B, PTPRO, CETN3, CYB5R2, KBTBD7, CIMIP4, COP1, OTUD5, TMOD1, SUFU, ERMN, TSNAXIP1, SYTL2, ARL10, CCDC181, DFFA, VCF2, CCDC28A, EIF3J, HYPK, DTNA, SPRR2B, MOGAT2, C4orf36, NIF3L1, RILPL1, SFI1, SLAMF6, PAIP2, TMOD3, CA13, WDR24, SH3D19, ARFGAP1, CRACR2B, CCDC102B, ADD1, YWHAH, NEDD4L, GSG1, RAB11FIP1, DCTD, HK1, RAB3IP, MAP9, CDPF1, GORAB, EYA4, LMCD1, YAP1, VPS53, PAQR3, SH3BP2, DEGS2, ARHGEF10, RAB29, NTAQ1, BDH2, SCOC, IFFO1, GGA1, KAZN, LBHD1, RAD23A, CCDC6, C6orf141, MTMR2, TERF2IP, DAPP1, SMYD3, LIMD1, KIRREL3, RPL6, BBS9

Column: main.nxml-Table_2-Gene
Genes (21): ERMN, TERF2IP, ARFGAP1, GORAB, SCOC, EIF3J, BDH2, CETN3, KIRREL3, HYPK, RAB11FIP1, DFFA, LBHD1, VCF2, MOGAT2, ARHGEF10, SH3D19, RPL6, PAQR3, ARL10, CRACR2B

Column: mmc1.docx-0-TRPV4WT_full_N-terminus_1
Genes (21): VGLL4, ZNF185, SPATA20, SUOX, HDX, NUDT16, MCFD2, GAST, CGA, ZNF277, PPIE, RBM12, PHAX, RBM39, ZNF225, TBX20, MED8, BACH1, PCNP, RBM5, SF3B4

Column: mmc1.docx-2-Gene; mmc1.docx-8-Gene
Genes (30): SH3BP2, TMOD1, MOGAT2, CCDC181, NTAQ1, OTUD5, RAB3IP, GORAB, TMOD3, ERMN, CETN3, CA13, ADD1, SFI1, RILPL1, SUFU, IFFO1, SLAMF6, HK1, PAQR3, GGA1, YAP1, CCDC6, CRACR2B, RAD23A, BBS9, GSG1, TERF2IP, CCDC102B, RAB29

Column: mmc1.docx-3-DTNA; mmc1.docx-9-DTNA
Genes (26): ARMH1, ARFGAP1, CIMIP4, RPL6, DCTD, ARAP1, DFFA, ARL10, MAP9, SH3D19, EIF3J, BDH2, DAPP1, ARHGEF10, WDR24, KAZN, C6orf141, HYPK, SYTL2, SCOC, SMYD3, DEGS2, CCDC28A, MTMR2, NEDD4L, TSNAXIP1

Column: mmc1.docx-4-KBTBD7; mmc1.docx-10-KBTBD7
Genes (19): RAD23B, RAB11FIP1, CDPF1, KIRREL3, YWHAH, LMCD1, C4orf36, PAIP2, LIMD1, NIF3L1, LBHD1, EYA4, PTPRO, SPRR2B, VPS53, CYB5R2, COP1, VCF2, MYL1

Column: mmc1.docx-5-Gene
Genes (32): CCDC6, RILPL1, CCDC181, SUFU, ADD1, IFFO1, RAD23A, HK1, TMOD1, DTNA, TMOD3, GGA1, CETN3, CCDC102B, GORAB, CRACR2B, CA13, MOGAT2, OTUD5, PAQR3, GSG1, NTAQ1, BBS9, SFI1, SMYD3, RAB3IP, RAB29, ERMN, SH3BP2, TERF2IP, SLAMF6, YAP1

Column: mmc1.docx-6-TSNAXIP1
Genes (25): ARL10, WDR24, ARAP1, EIF3J, KAZN, HYPK, BDH2, DFFA, KBTBD7, MAP9, CCDC28A, ARFGAP1, SCOC, RPL6, ARHGEF10, NEDD4L, DAPP1, SYTL2, ARMH1, SH3D19, DEGS2, CIMIP4, MTMR2, DCTD, C6orf141

Column: mmc1.docx-7-LIMD1
Genes (18): LBHD1, VCF2, CYB5R2, EYA4, SPRR2B, MYL1, PTPRO, YWHAH, C4orf36, KIRREL3, VPS53, LMCD1, RAB11FIP1, PAIP2, NIF3L1, COP1, CDPF1, RAD23B

Column: mmc1.docx-11-Gene
Genes (21): SPARCL1, RAB29, RAD23A, LIMD1, TMEM222, TMOD3, ZNF507, OTUB2, TMOD1, CCDC181, RAB3IP, GP1BA, SFI1, CCDC6, FAS, LZTR1, HK1, SLAMF6, DEGS2, MTMR2, AKR7A2

Column: mmc1.docx-12-Gene
Genes (33): SH2D2A, AGO3, SLAMF6, ADPRHL1, MS4A3, GGA1, GPR45, RAD23A, RAB29, PAIP2, EPS8L2, SFI1, YAP1, NCALD, IFFO1, COPE, LIMD1, BID, DEGS2, SYTL2, SH3BP2, DTNA, NTAQ1, TMOD3, CCDC6, PFN1, BRWD1, TMOD1, CIMAP3, RAB3IP, CIMIP4, EEF1AKMT1, UBTD2

Column: mmc1.docx-13-NEDD4L
Genes (31): OR5D16, SLC1A2, RILPL1, OR52A1, RPSA, NPLOC4, MIX23, DDC, RETREG1, ARFGAP3, DCTD, RAB34, SELPLG, AMD1, HK1, ERP27, CCDC181, CARS1, BLOC1S4, BEAN1, SRA1, PFDN4, LY6E, TMEM168, LIN7B, ETF1, AKR7A2, UNC13D, ADD1, VASH2, C6orf141

Column: mmc1.docx-14-SGK3
Genes (28): TRUB1, DCAF17, EEF1AKMT3, CXorf51A, ZNRF4, HASPIN, SUFU, ALDH1A3, DAPP1, MTMR2, SNX13, SIRT2, DPYSL4, ANXA2R, CD200R1, PTGER2, CCDC102B, KAZN, KRTAP19-1, CHRND, PDCL2, OR5H6, ZAR1, CDPF1, DUSP12, ARAP1, AKT3, SPG21

Column: mmc1.docx-15-Gene
Genes (28): NECAB1, CRACR2B, EPS8L1, RAB11FIP1, GGA1, SH3D19, SLC4A1AP, STK24, SFI1, RAD23A, PIGP, NEDD4L, SH2D2A, ETFB, NCF1, VGLL4, TPPP, MAGEB10, HYPK, SLAMF6, BAG2, CIMIP4, YAP1, TERF2IP, ALDH1L1, TMOD1, SNX9, VCF2

Column: mmc1.docx-16-UBXD4
Genes (30): CCDC102B, ARFGAP1, CAMKK1, NPLOC4, TMOD3, ARHGEF10, NUCLEOLIN, VASH1, BEAN1, CCDC6, DAB2, CDKN1B, GPR137, LBHD1, PGD, RILPL1, PAWR, DCTD, SRA1, MOGAT2, NCALD, COPZ2, VASP, PYDC1, ARAP1, GBP2, MAGEA9, PRKD2, FYN, UBE2C

Column: mmc1.docx-17-SMAD7
Genes (32): SCN3B, CETN3, KAZN, KIRREL3, GRHPR, IFFO1, SCOC, MTMR2, PABIR2, OR10G3, AK9, RABEP2, OPTN, PAQR3, PSD3, RAB34, KRTAP19-1, PLEKHA4, EIF3J, GORAB, UBXN6, HK1, LEMD1, RAB40C, AKR7A2, PFN1, CNN2, SUFU, PAIP2, KIAA1143, BDH2, ERMN

Column: mmc1.docx-18-CD200R1
Genes (30): MEX3C, KRT79, SLC1A2, TRIP6, NCOA3, CIMAP3, TTC1, SRPX2, NRP2, TTC32, PPIA, OPHN1, MICAL1, C6orf141, NECAB3, STX16, MRAS, DYNC2I2, PALD1, FAM131B, AKR7A3, SLAIN2, ARL10, ARPC5, BRICD5, DFFA, GRIPAP1, RPL6, BLOC1S4, TAT

Column: mmc1.docx-19-CTAGE6
Genes (9): DFFB, CNBP, CGRRF1, SNX20, LMOD1, EIF4H, COX19, RAB3IP, HABP4
